Source: Rummagene, which extracts columns of genes from supplementary tables. Genes are given as human symbols even where the study used another organism, and not in the table's order.

Genes (15): CORO1C HILPDA PDE4B TIMM9 NABP1 TIAL1 SKP2 GADD45A ASB13 RBMX ZNF519 HBEGF BCL6 MAGI1 MCC
Column: WJG-24-1622.nxml--Gene_abbreviation
Caption: <0.05 were selected and compared with those in the NASH 30% PH group (Table **2**)  Gene expression microarrayPDE4BGADD45ACORO1CHILPDAHBEGFMAGI1ASB13TIAL1NABP1SKP2TIMM9BCL6MCCZNF519RBMX

Paper: PMC5910545
